Paper: PMC13783793
Source: Rummagene, which extracts columns of genes from supplementary tables. Genes are given as human symbols even where the study used another organism, and not in the table's order.

Column: 40364_2026_1041_MOESM2_ESM.docx-0-Gene_Rat
Genes (5): SLTM FGFR1 IL6 MMP13 FGFR2
